Paper: PMC4755525
Gene lists read by software from the paper's tables and supplementary files (Rummagene). Names were converted to human gene symbols, whatever the organism studied; row order is not kept.

Column: supp_dsv034_dsv034supp_tables.xlsx-table_3-Unnamed_1; supp_dsv034_dsv034supp_tables.xlsx-table_4-Unnamed_1
Caption: Supplementary Data
Genes (7): C2, C3, C4A, C5, C6, C7, C9
